Paper: PMC8775954
Gene lists read by software from the paper's tables and supplementary files (Rummagene). Names were converted to human gene symbols, whatever the organism studied; row order is not kept.

Column: ijms-23-00620.nxml--Gene
Caption: (iNOS), cell death (Casp-3), and cellular activation markers (Ki67, CD68, GFAP, Synapsin, CD11b, Vim) (**Table 1**)  Sprague–Dawley Rat mRNA Primer Design for qPCRGAPDHIL-4IL-6IL-9IL-10IL-11Ki67NκβCD68VimentinGFAPSynapsinCD11biNOSCasp-3
Genes (8): CD68, GAPDH, GFAP, IL10, IL11, IL4, IL6, IL9
